Paper: PMC9151820
Source: Rummagene, which extracts columns of genes from supplementary tables. Genes are given as human symbols even where the study used another organism, and not in the table's order.

Column: 41368_2022_177_MOESM1_ESM.doc-0-Gene
Caption: that 4-OI effectively controlled the progression of inflammation in periodontal tissues (Fig. 1f, m, **S1**)  Four-Octyl itaconate ameliorates periodontal destruction via Nrf2-dependent antioxidant system
Genes (8): CCL2, CD86, GAPDH, GCLM, HMOX1, IL6, MRC1, NQO1
